Paper: PMC11405413
Source: Rummagene, which extracts columns of genes from supplementary tables. Genes are given as human symbols even where the study used another organism, and not in the table's order.

Column: 41467_2024_52366_MOESM3_ESM.xlsx-Data_S1_-_Atlas_sources-Unnamed_11
Genes (20): CHRM1 CNR1 DDC DRD1 DRD2 GRM5 HRH3 HTR1A HTR1B HTR2A HTR4 HTR6 OPRM1 PTGS1 SLC18A3 SLC6A2 SLC6A3 SLC6A4 SV2A TSPO
